Paper: PMC11615122
Gene lists read by software from the paper's tables and supplementary files (Rummagene). Names were converted to human gene symbols, whatever the organism studied; row order is not kept.

Column: mmc4.csv--SYMBOL
Genes (2105): SPHKAP, ZFYVE26, EXD1, DNAAF9, CYP3A43, ZBTB22, TOR1AIP1, SH3TC2, NEBL, CAPN8, SLPI, CRNN, TRPC7, CEMIP, PTGFR, TTLL6, HPN, C7, HTR5A, KIF27, SLC17A2, C8A, PCDHA1, BTBD8, SLC2A2, CIROZ, POU2F3, TIMM44, MLXIP, CHAF1B, ITGA2B, NR1H4, INHBA, TNFSF11, LRRC63, CACNA1B, ZAR1L, ZSWIM8, TMPRSS11F, IL19, MAPK8IP3, ALDH7A1, DAG1, TRAPPC8, WDR46, NUP37, ITGA3, ANO4, COPG1, MARCHF9, MICALL1, RIPK1, TRPV5, RHOH, XIRP2, C10orf53, ZNF740, ATP5MC3, SDCBP, SIRT7, PPFIA4, SPAM1, RUFY4, SPATS1, CARD10, FSTL4, OR2T11, PRG4, KRABD3, CLK4, CTNNBL1, ZNF214, ADCY10, PLXNA4, KRTAP23-1, SLC9A2, RPLP0, TMEM267, SAP30BP, PROZ, USP8, PKNOX1, TAAR1, SGSM1, ICOS, SHANK3, SCARA3, SORCS3, RNF44, SLC4A9, CYP4X1, RASAL2, CFAP43, COX7A2, CMYA5, LRTM3, LCOR, NQO1, ASAH2, OR11L1, BPIFB6, DOCK9, ODAD3, CATSPERD, RBSN, FMR1, ZNF518B, TELO2, ADAMTS18, CACNA2D1, CR1, NOL9, CDCP1, CDKL5, CDHR5, KRT9, ITGB3, IDO1, TEX26, LBP, NLRP3, ANAPC2, EPS15L1, TTL, LAMC2, NAALAD2, TLR3, LCN8, MYO1D, HRH1, KIF1B, MILR1, BPI, ABCA13, ACAP3, ZNF148, NLRP1, DPCD, CEP97, TTLL9, MMP2, DSN1, POLR3G, ERN2, TRIM9, SLCO4C1, GBX1, EXOC7, ADGRA2, OVCH2, GBP2, PTPRB, SNAP47, WIPI2, BOP1, SOS1, PADI2, C6, ABCB5, ZFAT, GIMAP2, DYNLT5, TGM3, MPO, TMED2, ARFGAP1, GABRP, CCDC148, BRF1, LRP2, PDP1, ZC3H7B, DNM2, TMEM198, URM1, CASP2, FAM135B, ST6GALNAC6, BCORL1, EPSTI1, COL22A1, SMCHD1, SEMA4D, BAZ2B, HHLA2, EEPD1, MED22, TGM5, FBXL17, USP34, ATP1A2, RAB4A, SLC6A3, TBC1D4, ZP2, LRRFIP1, DDO, LYRM4, MCF2L, BRD8, COL20A1, AQP1, HIRIP3, C14orf39, CPN2, ADAP2, ATF6, MROH2B, DDX60L, IKZF3, TRPM7, ENTPD5, ADGRL1, BLVRA, NPHP4, CALB1, SH3PXD2A, CNTN4, TTN, HSF2, CPXM2, ABTB3, TDRD6, PTPRH, CDK18, EVC2, ITIH6, NKD1, SLC38A12, MYO10, KIF13A, ARNT2, BIRC5, OIT3, NRCAM, LMBR1, OR5W2, OR4F6, WFDC9, HLA-DMA, TCP11L2, OR4D2, OR52E2, PCDH15, CSMD1, BTN2A2, ZNF780B, INSIG1, LARGE1, GANC, MB21D2, PHF12, ADNP, HEATR1, CNIH3, ABHD11, SPMIP7, TNK1, SLC4A4, MYG1, KCNQ5, EPHA8, EXOSC10, LIPC, TC2N, PCSK5, CHST15, STK10, VPS50, TMEM125, ACOX1, PPP1R13B, PIK3CG, TMEM132C, NDUFS1, MON1B, MBD5, SF3B3, PTGR3, BIN3, HOXA1, UBA7, GABRE, CIAO1, TRPC4, SORCS2, ATP8B3, ATP6V0D1, ZSCAN25, OR10Z1, LRP4, NCOA3, GMEB2, COL9A2, ENTHD1, BLM, TLR5, CAD, LHX6, ADAMTS9, TFB2M, ABCC6, SLITRK6, SCAP, CTBP1, PTGIS, TTLL7, MYSM1, FSD1, AK7, CAMSAP1, GRIN2D, SKOR2, IGSF9B, SLC4A10, RBM47, URB1, OGDHL, DLD, SH3D19, FSIP2, JARID2, MDC1, CRTAC1, B3GNT7, LILRA5, PPFIBP1, AUH, C1orf94, CWF19L1, NPAS3, ERI3, HELQ, TENM3, RYR3, ARHGAP32, MACF1, CACNA1S, ADGRL3, KCNB2, SLC26A4, UNC79, LRRC27, TRIM63, PRUNE1, C1QA, AFMID, TAF1B, DNAH8, CSMD3, SRPK2, MGLL, ANKMY1, MAN2A2, DSCAM, ABCA12, MIER2, FRAS1, USP36, ZNF532, ADCY1, KCNF1, C1RL, LRP1B, MAP4K4, CASQ1, CLIP2, ZBTB48, ATP2C1, IQUB, ITPR3, HECTD4, ATP8B4, HSP90B1, CDCP2, MAGEC1, OR4D6, LRP6, DZANK1, INPP4A, KCNAB1, WASHC4, NCOA4, MYO7A, KIF5A, TXNRD2, CNTNAP2, GSDMD, IL1R1, OR10H2, TTI1, PRR14L, TRDMT1, USP28, CD244, KLHL1, DISP2, DNAH1, MATN3, SNTG1, FRY, GRM3, TRERF1, STAG3, CHMP6, RCOR3, LRRFIP2, TLN2, C3, ANKH, NXPH1, DENND1A, NKD2, ZNF75D, AHCYL2, DNAH6, TAFA4, TRIM44, USP29, RFX7, OTOGL, MEGF6, GPX6, H2AZ2, FOXP2, ZXDC, KIF21B, CCDC85A, PDE8A, CRTC3, PAG1, POLR3B, MC3R, MAP4K2, CDC14A, TCF4, NSUN2, HS6ST3, SORCS1, HMCN1, STX3, AADACL4, TMEM63C, GRIA3, ANKLE1, SMG5, TBX6, UPB1, WDR87, TRRAP, FANCA, COL5A2, DYNC2H1, LMAN2, GLP1R, DENND4B, SYNPO2, KCTD3, NFIA, SCGB2B2, RAE1, TMEM200A, CTSE, PLCE1, SLC22A23, ANK1, FYB2, ARHGAP30, GIPC1, ANK3, DOP1A, ITGA10, PKDREJ, BRAF, L2HGDH, RPE65, KBTBD3, U2SURP, GGH, NDUFA3, RNF144A, SPOCK1, DTL, CEP295, BCL2L14, SLFN11, PPP4R1, PKD1L1, LMLN, SCUBE1, IQSEC2, TSPAN12, CSMD2, PECAM1, FANCI, HIP1, CCDC7, F8, ANKRD12, IQCB1, PAEP, ABCB4, ZNF316, KARS1, GADL1, LLGL2, FREM1, DLX4, ALOX15, SCAND3, ANO2, RASD2, TOGARAM1, S100A2, SPMAP1, RXFP1, SCN1B, TANC2, SYNE1, TEX55, FREM2, OR5B17, ADCY8, SENP5, LGALS16, IGSF5, RABL3, MARCHF6, USP21, FSCN3, DUSP16, PXDNL, NOS1AP, CPSF2, TIFAB, INTS1, SLC23A1, TENT5B, KCNA2, NOS1, TNFRSF1B, LIN54, RTN1, GUCA2A, FCHO1, ADAMTS20, SLC29A2, PAGE4, SLC4A1AP, KIAA1328, CIZ1, MAST1, KMT2D, GRAMD1C, SDR42E1, ZC3H12A, ABCC8, YAF2, ZYG11A, LAMA2, C1orf146, NAV2, CLSTN1, CFAP54, PFKM, EYS, RPAIN, TRPM6, DST, NINL, NLRP4, TMEM132D, FOXP1, UBE2O, MS4A4A, PPIL2, DCHS1, ACOT7, MRC2, S1PR1, CST9, FAM171B, SPINT2, TMEM230, LIMK2, NIBAN3, KCNN4, ACTR8, MED13, OR2B11, ASNSD1, KALRN, HESX1, AMBRA1, MYO18B, CTNNA2, CACNA1F, EXOC6, RGSL1, PZP, PGLYRP3, WIPF3, CAMSAP2, USHBP1, ABCC9, HSPB3, TAS2R4, TARBP1, THUMPD2, KRT32, CDH22, TCEA2, TDRP, GAS2L2, ALX4, ERAS, PRMT8, F5, CNTNAP5, CAMTA1, USF3, ADGRG4, SUPT16H, IGFN1, EPHX4, FAM174B, FASTKD1, P4HA3, CPA5, ERG, IP6K3, TGM4, RANBP6, MINDY1, CDC37, SPTA1, TMEM131L, KCNJ3, RHCG, ARSB, NCOA6, MYOM2, NLRP6, FSHR, DTNA, JPH2, SCML4, MDM2, SENP7, USP19, DGLUCY, C15orf40, VN1R5, SEMA3E, ABHD3, GAN, TMEM201, CTRC, FBXL18, TEX48, AKR1D1, GATB, RP1, DNAH11, KEL, NPR3, SLC25A19, CLEC19A, TRARG1, PTPRU, TMEM45B, ERICH6, TTC13, QTRT2, FRMD5, MFAP3L, SAMHD1, KLKB1, FOLR1, TRAM1, GRHL2, AOAH, SAG, CHRNA4, ZFHX4, EIF3H, SGMS1, ASXL3, OR5J2, MMAB, SLC22A13, FARS2, OR51E1, BSND, CRYBB2, ITGAM, LAMA3, TMEM132B, SERPINA7, SCN11A, TFAP2B, UBN1, MRPL10, MYOM3, TCHP, SIGLEC1, KCTD17, SH3RF2, SHPRH, FAM43A, SLC13A5, HR, WDR53, ARL6IP6, UNC45B, TCN1, ADAR, RAPGEF5, GPR107, RPP40, ZGRF1, HAO2, UCK2, INTS6, CDK5R1, CACNA2D3, SIX1, EHMT1, CALCR, CMIP, AUTS2, OSBP2, IL27RA, KCNH2, PDK1, ADGRB3, GUCA1C, NUGGC, ATP9A, KCNMB4, SGSH, PRKN, XAF1, TICRR, ERAP1, MPI, UBR3, AHNAK, SLC11A2, DPYD, FLRT2, ZNF124, COL6A2, TASOR2, SOAT1, RANGAP1, SIRAL2, WDR49, TRPM1, SLC26A9, IKBIP, RFC2, SEZ6L, CYP24A1, ACTR3, AVL9, PUM1, TTLL5, SLC2A10, TAF11, CFAP161, ELAVL4, CEP192, MARCHF7, PPFIA2, ZZZ3, TP63, MID1IP1, ARHGAP45, HYCC1, NUP210L, CNBD2, GSDMA, ERICH5, ASAP3, DHTKD1, SMURF2, LAMA4, CDH6, EIF2AK4, NCOR2, TAS2R16, PLA2G4D, PREX2, SLC44A2, HERC1, COL24A1, HFE, CAP2, PTH2R, DUOX2, NLRP2, AP3M2, ADRA1A, CHD4, ARPP21, USP5, ADAMTS17, CLIP4, GRB2, PARD3B, C1QB, CACYBP, DACH1, PIWIL2, JAK3, SLC5A12, CERK, FHAD1, ABCA8, TRIM38, MYBPC1, IZUMO1, DNAI7, BNC2, KIF1C, ZFR2, WDFY3, DCAF4L2, MAST4, PCK1, ANKRD27, TTC3, ELF2, TINAGL1, PRRC2A, NRG3, TSGA13, ATP1A4, C1orf141, CRP, MED12, TRANK1, MTOR, CHD7, ZNF862, EFEMP1, C4orf17, MUC13, EML4, PRLR, KHDRBS1, PXT1, CNGA3, SRI, PHF20, FCN2, HCK, RHO, AIRIM, SDK2, BMP2, OR9A4, PLCB3, PADI4, EDN1, TP53BP2, CTTNBP2, AGRN, CACNA1D, DNAH7, TFDP1, SEC14L6, FAM186A, ADGRE1, SLF2, COL3A1, ZNF48, SYNJ2, RGS6, CSPG5, DENND5B, TCHHL1, ADAM19, RIOK1, PI15, LHX2, RCOR2, CACNA1E, ARF3, FEZ1, GDPD1, ABCA7, C5orf46, TENT2, KLK15, NPC1L1, SPEN, SYT17, DGKG, LSM6, PREX1, CHRNA2, ELMO2, DTHD1, PLCB4, C16orf78, PATL2, ZSWIM7, TMOD3, NPTX1, FMN2, CNTN1, RSPH9, BCAS1, DPYSL3, GOLIM4, DHRS9, SCN2A, DSP, ZNF280A, JAK1, CCDC6, WWTR1, SCNN1G, CDH12, RHPN1, IDO2, ARRB1, NIPSNAP1, WDR45B, FAM237A, SLCO3A1, LAX1, NR3C1, NPAS4, CCDC61, HAL, C20orf96, PSMC3IP, PCNX2, NKAIN1, GTF3C4, TMCC1, ITGA4, RRBP1, FGF12, TRIM24, RFX6, SDAD1, RNF212B, NUMB, PSMD1, PHLPP1, OR52B2, CFAP61, ACTR1B, PLEKHA5, FCF1, PLEKHG4B, COPZ2, TBXA2R, HLA-DMB, TNR, DGKB, CPED1, ENO2, EXOC2, EPHB3, CSRNP2, MAGI2, RIPOR3, EPG5, HGF, ZNF582, ADAP1, ZBTB39, CLVS1, HMGCLL1, GARNL3, ATPSCKMT, ANXA3, CNTN6, PRSS21, IGHMBP2, SERPINB9, MYT1, TECTA, NECAP1, SLCO6A1, MTMR10, XPNPEP3, TGFB2, MORN5, NWD2, TK2, APBA3, PDHX, SERPINE1, NBEA, PCSK6, C8B, CA1, ECD, ATP13A4, OPN3, CD101, MRM3, SLC19A2, FRMPD2, SLC35F4, DDB2, LYST, ADAMTS6, EXPH5, ALS2CL, COL25A1, LTBP1, ACOT11, CD96, CDON, DISP3, GRAMD2A, ATP8B2, FSTL5, NHSL1, IZUMO3, MPP3, PLA1A, DNMT3B, FBXO24, ALDH18A1, STRA8, NALCN, NCAN, EIF3L, ATOX1, DHX35, GABRA6, NSD1, MAPK13, CFAP70, RNPEP, LAMB1, ZNF396, EFCAB8, SPAG17, NOL11, TRPM3, LAPTM4B, ABI3BP, SETD2, GNA15, SLCO5A1, UHRF1, COL6A3, KCNK2, CLSTN2, FLNB, SPHK2, SLC30A6, IQGAP3, PAX4, SLC35F3, SCN8A, NLRP7, SAXO6, CCR7, MCRS1, STXBP4, COX4I2, STK3, SIKE1, SLC22A10, PTGER3, ENPEP, SF3B1, ST3GAL6, KAT2B, IL17RB, KRT31, COL4A5, SAFB2, SLCO1C1, ATXN7L1, SETD5, IGSF11, OTUD3, RIN2, AOX1, ANGEL2, EFCAB6, LARS2, PLCXD3, H2AX, PARP8, OR8D2, TENT5C, FBXL4, CMTM8, CILK1, MRPL9, EMSY, CFAP65, SELENOI, F13A1, DYTN, DEFB116, NCOA1, CLPTM1L, PLTP, ALG3, PAPPA2, MTMR7, CASR, NCAM1, ABCB1, THEMIS, DGKA, SYT3, SLC6A4, MYH7B, TMBIM6, MAPKAP1, TMEM126B, ACSL6, PIKFYVE, PSMD2, ELMOD2, ENTPD6, MET, TMEM174, DNAH12, OPN5, CFB, PLXNB2, STAC, MYO7B, STMN2, TTC27, MFN2, CCNJL, CHD2, ZNF311, ADAM2, DOCK4, GABARAPL1, AGBL1, PSMB8, TTC12, ADCY9, TDP1, FBXO4, YWHAG, NELL1, DNAI2, SRGAP3, NUP93, CDH7, KIF15, HSPA1L, EPB41L1, PLPP2, INO80, PLAGL2, ANKS1A, PMS2, OLIG2, AAK1, NUF2, ACOX3, MUC19, CDYL, SUCO, KDM5B, OR6T1, APCDD1L, LGALS3BP, SS18L1, DCAF8L1, TMEM154, CDC25B, IL1RAP, CES4A, MINK1, EZH1, SCN5A, PDLIM5, TEAD3, MUC16, ABLIM2, ISX, JAG1, PCCB, SUGP2, VEPH1, PAH, TLN1, RAB37, GP2, EYA2, OR2Z1, STAT1, GGT6, RPL27A, NIPAL2, PIK3C2G, ZZEF1, TBC1D31, CMKLR2, OR10J1, GRM1, UNC13C, ARHGEF11, IMMP2L, ADAMTSL3, KIFC1, KAZN, RGS8, OR5V1, FYB1, CD72, ZBTB8A, ILDR1, BPIFA2, COL1A2, KIAA0232, SPMIP4, PKN3, TSPEAR, LUZP1, TGFBRAP1, CLUH, KCNH7, XKR4, USH1G, SLIT2, DNAH14, INF2, WDR64, RALGDS, SLC12A9, EPHB2, ITGAE, ARHGAP31, COL4A4, ZNF277, DLX2, ANXA13, SHC3, TGM7, FBXW12, NFASC, LARP4, EPPK1, COL15A1, MNDA, ALK, SNX31, GPR151, DOT1L, ENOX2, PLXDC2, MSR1, MKS1, KIAA1549L, VPS37A, PTPRT, CENPF, FAT1, SULF1, DLC1, FAT4, MPL, ARHGAP22, CLCN3, OR4E2, NADSYN1, VAT1, SLC25A12, F2R, MAT1A, CASTOR1, CUX1, DHX34, TCEA3, ST8SIA3, PROCR, PLOD3, SH3RF1, IGSF10, MUC21, DDX50, KRTAP20-2, CARD14, AGL, METTL4, MLPH, STAB2, GID8, LRAT, STEAP2, KCNIP1, ELOVL5, ADGRL4, A1CF, MOXD1, SVOPL, TIMELESS, DHX36, RHBDD1, EOGT, SLC25A48, SLC5A7, OBSCN, GPX4, PSD4, SPTB, SLC44A5, ARHGAP10, APBB1IP, DCLK3, PPARGC1B, MOV10L1, CD34, OR5M1, RPAP1, ANK2, SLC4A5, EBAG9, CEP85L, MAB21L3, GPRC6A, STAT4, PHF14, GFRAL, EIF3B, CDC23, SLC38A1, POM121L2, GLIS3, RUNDC3B, NUP214, SOX13, IRAG2, TARS3, DQX1, SEC14L3, FGFR2, ST18, AP2M1, IFT54, PEG10, ARHGEF4, CDK12, BRPF1, MTUS1, CARD11, BAIAP2, PPP1R36, PSME3IP1, PLCG1, ATP6AP1, CDK6, OSBPL11, EARS2, ANKS1B, ERBB4, PCLO, CDC7, OR6M1, MX2, GRHL3, FAM20C, TEAD1, NBN, SCGN, SIPA1, UBR2, ANO3, PSMC5, MLLT10, ROR1, GABRR3, TNFSF13B, USP37, TMC2, LHPP, DNAJC7, ARHGEF37, SQLE, NLRP9, PCDHGA1, PRODH2, UBR4, PLEKHH1, GFPT2, SPAG9, RIMBP2, MMP26, ZNF266, NDST3, EPX, SAMD9, KLHL2, CD1C, SLC23A2, CILP, SMARCAL1, CBX4, GALNT14, CIT, WDR33, ZNF197, KRT78, MYPN, XDH, UBASH3B, HDAC9, ZNF112, MYO1H, MADD, MYO6, NPS, MYO1F, RYR2, TAP2, KRT3, FBXO40, COL7A1, WDR72, WFIKKN2, AQR, GRIN3A, ORAI2, CA6, CLDN11, LPCAT4, SPTBN5, DSG1, NOD2, KCND2, NRG1, CNGB3, ENPP3, RECQL, ARHGAP39, MALRD1, CD5L, C4orf54, BICRAL, TGFBR2, ROBO4, ZSCAN20, DNAH3, SYT1, SLIT3, RYR1, LIPA, ABCC5, TNS2, OR2G6, IQCE, CCNA1, CDH18, SEC14L1, CDH5, GRB10, DOCK1, ZBTB20, DMGDH, HIVEP2, PTPRC, SHISAL2A, CHD5, SYT7, RAD51B, OTOG, CDK5RAP3, GORAB, OR9K2, PARVG, CASP4, ARSJ, NRXN1, TNK2, ARHGEF28, EEF2K, COG7, SNAI1, BPIFC, SRRM2, CSNK2A2IP, MYO3A, PDE1B, COL12A1, RIMS1, KCNT2, LGR4, SMPDL3B, SEMA4C, PPP2R5E, TBCD, DNAH17, TACC1, SEMA5B, P3H2, CLBA1, PLCH2, KRT26, MAGEB18, CLEC4F, ILKAP, FBN3, ACSM4, KCNH6, CSNK2A1, MED23, BDKRB1, ADAMTS16, RDH12, EXO5, CC2D2A, CLMN, ACSF3, CNPY3, KIF2C, SORBS3, CRYGB, PCDH17, CSNK2B, ZNF648, DENND3, HDC, HAS3, CROCC2, CA5B, CIMIP4, ZIM3, PHF7, GAK, DNAAF5, CLCN1, ARHGAP15, PON1, BRD10, MTCH2, TMEM81, MRTO4, SEC31B, TLR2, WDR27, NEDD9, PCDH12, MS4A1, PRRC2C, PARP1, BRWD3, NXF3, C7orf25, CWH43, SPZ1, PKN2, LAMA1, GDPD4, PNPLA7, GOLM2, LEPR, TNFAIP1, C3orf52, POLR1E, TCFL5, ATP8A2, CORIN, NOBOX, PPP1R16B, TSPOAP1, PIGR, BAZ2A, ODAD4, MYO1E, GAL3ST2, KCNJ15, SHD, PDE6A, RNFT2, PRG3, BST1, MLF1, EFCAB12, PINX1, TIGD4, MGAM, TNIP1, KBTBD8, BUB1, MCHR1, PKD1L2, SLC17A6, DEFB110, DHCR7, MAP3K9, MICAL2, GOLGA7, KIF17, CABLES2, KIF16B, RBM48, HEATR4, SDR9C7, CRTAM, ELSPBP1, ACSF2, SCN4A, TRIML1, TBC1D16, MAP4K5, CATSPERG, IQCM, PGPEP1, MPDZ, DLEC1, ART5, SLCO2A1, GGCX, CCDC112, PDIA4, ABHD16A, SLAIN1, VARS1, OTULIN, ZER1, CDH4, CATSPERB, NTRK2, PTPRM, REXO4, NF1, RPL28, ZNF606, LILRB4, KAT7, KIT, CDH10, MTUS2, MSX1, PARD3, IDH1, RHOJ, GJA10, MYO3B, INTU, CLK2, ST8SIA5, DOCK3, PLD4, STRA6, PTPRZ1, SUOX, SLC25A37, ZNF425, ENSA, ANTXR1, NTN4, LOXHD1, TLR8, TAS2R5, ASTN1, SLC17A8, THOP1, TRIM62, CORO1C, UBE3B, SSRP1, NCMAP, UBE2M, NEURL1, CACNG7, SPEG, LYLDT1, MUCL1, SLC8A3, CYTH4, ASB5, ATP13A5, MGAT4B, OR2A5, MYO5C, SPTBN1, ABCC12, SBF2, TPMT, ALMS1, PA2G4, TRIM15, GPR39, WDR20, SKIC3, COL5A1, KCTD1, CPQ, EGF, CORO1B, MAP3K5, CWC22, IPO7, NCOR1, MAP4, PODXL2, PRKCB, CAPN14, GAS2, DNAH10, CIMAP2, ARL5C, MYCBP2, TPO, TRPV4, SMIM21, FBXO45, OGDH, CARD8, CLIP1, UGT2B4, MAPDA, SLC26A8, SIGLEC5, KDM7A, HRH4, RGL3, ZC3HC1, PLCB2, SERAC1, GARIN2, ZNF19, LPIN2, NUP210, CAST, GABRA2, UROS, TTC23L, OR2B2, ODAD1, SKA3, RALGAPA2, KIAA0319, PER2, COL6A5, SEL1L3, MGAT5, CHD6, RPRD2, RASSF6, BRD2, OLFML2B, WDFY4, VPS41, DEFB121, OXA1L, SPEF2, USP25, NCK2, CEP104, HSD11B2, DNAJB5, RDH16, MORC1, ADGRV1, SLC45A4, TRPS1, VPS11, STAP1, PTPN3, CDX1, PHKA1, IBTK, SLC5A9, NPC1, SUSD2, ACLY, SVEP1, CDH8, SIRPB2, TMEM134, TANGO6, CEP112, EPB41L2, MYT1L, SFI1, CCDC178, FER1L5, CCDC17, CHMP2B, CD163L1, DCC, HEPACAM2, ANKRD31, GNAS, SLC30A8, CYP2B6, TOGARAM2, MSH4, TNNI1, PLAT, INTS7, RBM26, TGIF1, AGAP1, TRIM67, CDKAL1, PCNT, GOLGA4, FABP9, HNF1B, TMEM94, ST8SIA2, C4orf50, DCDC1, RIF1, DIP2A, KMT2C, MOSPD3, BNIP3L, DPH2, USH2A, FBLN1, PDE1C, ARMC12, RAPGEF2, KSR2, ZNF300, CERKL, CDK10, RASGRP2, COL21A1, LTA4H, CWC27, OR6Y1, GCN1, SLC12A8, ADARB1, DNAH5, ARGLU1, SLC34A1, TGM6, AADACL3, MRO, CADPS2, ATG2B, TXNDC11, LEUTX, CTSD, ATP10D, COL18A1, PCSK7, SESTD1, SOX6, CD300A, DOCK6, NBAS, RBFOX1, LMX1A, DIP2B, OPCML, PNMA8A, MTERF1, DCLK1, CRB1, CYC1, PGAP6, COLGALT2, ANKRD23, CLEC9A, CGN, A2ML1, SYTL2, SPATA19, OR13C8, KDM8, RAB39A, UNC5C, NOVA1, B4GALNT3, SLAMF7, PWWP2B, POP5, BRINP2, SPON1, SYT16, XKR3, PLEKHA6, CAMK1G, PPP6R2, CLDN1, EPHA6, GPRC5C, GARIN1B, TREM1, SARDH, NBEAL2, ICE2, STAB1, TPCN1, RNF139, PLA2G4F, GK, ELMO1, KRT15, EFNA1, KCNK17, FGD4, PPARD, OR4S1, SH3PXD2B, XYLB, SPG11, APMAP, TMEM192, IKZF2, PDZK1IP1, APOH, OTOF, SLC26A5, SBF1, AP1S1, FAM187B, LAMP1, RTL6, HECW2, KCNH1, MSH5, CUX2, KRTAP13-4, CADPS, TEK, MFSD6L, PRTG, MYO1B, DRC11, PLCH1, M1AP, CNBD1, LRRIQ3, SOX17, IGF2BP1, GRIN2C, PRR32, PTPRJ, PPARA, SLC26A3, PIM1, SGK2, TAOK3, CABIN1, CFH, NLRP10, FUBP3, PKHD1L1, MPP4, WNT7B, CLDN16, PATL1, IQCF6, IGFBP3, NEDD1, GDF7, PCCA, LDLRAD4, ADAM12, CCR2, SPATA31H1, GALNTL6, IL4, SASH1, ADGRE3, RELN, RTN3, SYT10, ARID5B, PTPRF, HELB, MYH11, NLRP14, KLB, FBXO33, IL40, SLC22A7, C2CD2, TPRG1, GEM, SCN10A, MLIP, TOM1, CD163, BANF2, GBP5, KRT39, ADAM18, SCARF1, KRT40, HIPK2, BANK1, C5, ACAD9, C1QTNF7, POLR1C, TMEM40, KCNK5, DOCK11, SRL, RNF213, STON2, TUBGCP2, VSTM2A, TRPC3, FAM76B, ARID2, SEMA4B, NCS1, EDC4, LRP1, TNN, CLSPN, TMPRSS11B, CRABP2, TCF12, BLTP1, CPEB1, CTC1, PALLD, ZNF804A, ATAD2B, SAMD9L, DCHS2, DNAH9, GRK4, COL8A1, SCAMP1, GIPC2, MCOLN2, TTYH2, ANHX, FLNA, ARHGAP17, KIF18B, SACK1B, FAT3, GRIP2, ARFGEF1, ZNF583, WNT9B, SNAPC2, LZTR1, PPP1R42, PKHD1, ATP6V0A4, NFKBIZ, LONRF2, POGZ, RALYL, SRMS, TTC23, ANKRD62, DDX17, NT5DC2, LARP1, IDE, GPX5, ATR, RXRA, SEMA3B, PSTPIP1, ZAN, SLC22A6, SHCBP1, BRCA1, MYH15, COL2A1, FOXF2, ICE1, NAT9, KNDC1, GJC1, CDK9, KRTAP29-1, ABI3, USP48, PFAS, APC2, NEB, IFNA6, KIAA1217, SEC61A2, SLC12A5, CDH19, LVRN, RHBDD2, LRRC4C, KRT25, RBM46, STK31, LHFPL5, PXDC1, MYO19, UNC80
